Paper: PMC8408965
Gene lists read by software from the paper's tables and supplementary files (Rummagene). Names were converted to human gene symbols, whatever the organism studied; row order is not kept.

Column: 12860_2021_382_MOESM2_ESM.xlsx-Supplementary_Table_02-TF
Caption: canonical motifs are absent. We compared the 7-way (human and six vertebrates) phyloP scores [**2**]  Additional file 2: Supplementary Table 2. Numbers of Cistrome DB ChIP-Seq datasets where the non-canonical and the canonical motif occurrences show similar evolutionary conservation
Genes (14): ATF4, CEBPG, DBP, ETV4, HOXB2, KLF16, NKX3-1, PDX1, POU3F2, SPDEF, TCF4, ZBTB49, ZNF740, ZNF784
